Paper: PMC9708595 (part 22 of 25)
Source: Rummagene, which extracts columns of genes from supplementary tables. Genes are given as human symbols even where the study used another organism, and not in the table's order.

Column: 41380_2022_1621_MOESM2_ESM.xlsx-S1-gene_sets-PIxexCA1
Caption: All **1**  Supplementary tables
Genes (373): GPRASP2, UBE2J2, SYNPO, ATP2B3, KIF1A, CLCN4, RUNX2, MRTFB, ELOVL6, UBE2O, GRM5, KCNN2, TET3, ARHGEF17, SYT7, NALF1, GATAD2B, NEDD4L, TRAF2, CNKSR2, KSR2, EXOC3, CHM, ATXN2L, ATL1, ARHGAP44, DCC, GRIN1, DGKI, MOB4, GRIPAP1, ELFN2, SPEG, PPP5C, RTN4RL1, EPHA7, MRTFA, CAMSAP1, NELL2, SPINDOC, RGS7BP, ACVR2A, ARHGEF6, BEGAIN, PLCL2, BRSK2, GGT7, SLITRK3, ADGRB3, CHRM1, SULT4A1, CEP170B, EFNB2, PPP1R13B, CDK17, SPTBN4, ETV1, L1CAM, CAMK2A, ZBTB18, MEMO1, EPHB2, SMAP1, PCSK2, PSD, PPP6R1, DSCAML1, SKP2, CNIH2, PDS5B, GRIA2, ELAVL4, USP19, PRKAR2B, SYP, LRFN1, YWHAG, NFASC, SLC9A6, MBD5, RYR2, WDR7, FBXL16, CAMKV, UBQLN1, UCHL1, LMTK2, KIT, GRAMD1B, NOVA2, UBE3C, MAP2K4, TSPAN5, YWHAB, GRIN2B, TMEM201, MAST1, STK40, CSNK1G1, AP2B1, KALRN, PRKAG2, HIVEP2, ATP2B1, CELF2, ARK2C, ZC3H12B, XKR4, OTUD7A, RALA, ARHGAP35, DUSP6, KDM1A, TENM4, NEXMIF, PLXNA4, NUMBL, CACNG8, FMNL1, GREB1L, MDGA1, DAPK1, CELF5, MYH9, KLHL29, CTPS1, BSN, FOXG1, PKD1, MDGA2, LRRC8D, EEF1A2, CDC37L1, E2F5, PLK2, PTK2B, LRP12, API5, SMARCA1, STMN2, ACVR1B, XKR6, DNAJC11, CDK6, SIPA1L3, FAM135B, FBXO33, RNPS1, RAPGEF4, HSF2, SS18L1, ADGRB2, SIPA1L1, DIAPH1, CPEB3, SLC6A6, MAPK8IP2, CELSR3, PLXNA1, PRKCG, IRS2, SCN8A, RUSC2, FRMPD4, SNAP91, ASB7, ZFPM2, BRINP1, TEAD1, TENM1, ACACA, PCLO, PRR12, JPH4, OCRL, NRP1, PPFIA3, RASGEF1A, CACNA1B, CYFIP2, KBTBD6, RAE1, CDK5R1, KLHL2, TMEM63B, FRY, DYRK2, USP12, E2F3, CBX6, PIM2, AFF3, LMTK3, PRKG1, MET, DBN1, SPHKAP, KCNQ5, HSPA12A, ARHGEF9, GPRIN1, DLGAP3, CELF4, FBXW7, BRSK1, STRN4, GRIK5, PDE4D, YWHAZ, SNAP25, DCLK1, EXT1, MAPK8IP3, AGAP3, TMEM178B, PPP3CA, CACNG3, PRPS2, RIMS1, RBFOX2, GLS, EPHA4, ROCK2, RAPGEF5, AKIRIN2, AFF2, CNOT9, SLC8A1, ARID1B, CACNA1E, NCOR2, KIAA1549, PPM1E, FGFR1, ELAVL2, WASF1, GABRA5, ZFHX2, STX1A, CAPN15, KLHL3, GRIA1, RNF126, RANBP10, ANKS1B, BICDL1, ZMYND19, FGF14, PAK3, CCNQ, COL5A2, NWD2, HMGCR, INPP5A, HUNK, HOMER1, SLC12A5, ADCY9, FEZF2, NFKBIZ, WNK2, BCL11B, CHD5, ABHD17C, AAK1, ATP6V0A1, NEUROD2, CAMSAP3, PRKCB, GRIK2, FAT3, KLC2, LIN54, CALM3, PACSIN1, PCDH19, FGD1, RAB6B, CDH8, RBFOX1, TUBB2A, G3BP2, CNNM2, B4GALT6, FNIP2, TENM2, PRKCE, ATP1B1, TENM3, XYLT1, SLC8A2, UBFD1, JPH3, LHX2, RFX1, GABRB3, PRICKLE1, PPARD, CAMK1D, AHDC1, CPEB1, CNTNAP5, DNM1, TFDP2, DLGAP2, LARGE1, RAB3A, INHBA, HCN1, ATP1A3, ADD2, ACTR3B, TRERF1, CDC40, HSPA4, STXBP5L, GRIA3, HIC2, MLLT3, SH3PXD2A, KCNV1, SNPH, PRPF31, LIMK1, DLG4, ST3GAL2, WDR18, WSB2, GNAO1, KCTD16, SYN1, KCNJ3, YEATS2, TNFSF13B, LDB2, TRIM46, MAP2, GDA, UBE3A, CHRM3, WDR20, RAI1, BCL11A, TRAF3, SLC17A7, SYNGAP1, SCN2A, NRG2, FOSL2, XPOT, DPF1, FBXO41, MAST3, CAMTA2, CACNA1I, SLC4A8, ASIC2, UNC5A, RASGRF1, AJAP1, NCKAP1, CLSTN3, KIF5A, LINGO1, RAB3GAP2, STIM2, ANKRD11, CACNA2D1, HNRNPLL, VPS26B, NCDN, PJA1, CELSR2

Column: 41380_2022_1621_MOESM2_ESM.xlsx-S1-gene_sets-PIxexCA3
Caption: All **1**  Supplementary tables
Genes (361): ZEB2, MTCL2, CDH8, MET, TCF20, TMEM178B, ARHGAP44, DCLK1, FBXL19, MRTFB, SPEG, UNC13A, PRICKLE1, UNC5A, SCN2A, MYT1L, GRAMD1B, NRG2, SPTBN4, CDH11, CAMK1D, TCF4, PPM1E, RBM33, KCNN2, RAPGEF5, KCNB1, HOMER1, PPP3CA, AGAP2, DGKI, RBFOX1, CDK6, PHAF1, MTM1, CNOT3, MTMR3, BRSK1, MDGA2, EZH2, WNK2, TRERF1, MYO16, SCHIP1, TFAP4, JMY, CHD3, LDB2, CAMSAP3, RGL1, HDAC7, CNKSR2, NOL4L, HNRNPLL, PRR14L, PAK3, CACNA1E, CARM1, PTPN4, CHAF1A, FBXW7, DAB1, STK11, GRIK5, ATP1A3, JAKMIP1, LRCH1, PLK2, WDR7, ICE1, NF2, ATXN1L, RUNX1T1, ANKS1B, NR6A1, RBM15, UBN2, SLC8A1, ATP2B1, ECPAS, OTUD7A, CUL9, UCHL1, SIN3A, NEUROD2, DLGAP1, CELF5, ACTN1, HSPA12A, ZNF445, DSCAML1, NEDD4L, SAFB2, KAT6B, GRIK2, HDAC4, DPF1, GRIN1, RASGRF1, TFDP2, CNIH2, REPS1, SULT4A1, NSD2, UNC79, EPHB2, ZNF407, NOVA2, TLK1, ZBTB18, SPTAN1, PRKCG, PLCL2, DLG3, E2F3, HUNK, SRGAP3, LENG8, NEGR1, PPP2R5C, TANC2, ATG5, TXLNG, PRKAG2, UBR5, SIN3B, HIC2, KCTD16, SPHKAP, ADD2, L3MBTL3, UBP1, STIM2, PTPN2, TRAF3, MAPK8IP2, GRM5, LMTK3, WASF1, RBM26, LZTS1, PPP1R37, TENM2, CNTNAP5, TRAF2, BICDL1, DOP1A, CBFA2T2, SYP, CYFIP2, CHRM1, FRY, KLHL3, PRPF39, EP400, CAMSAP1, DYRK2, KLHL29, SOS1, DLGAP3, CACNA1D, BCL11B, DAAM1, RTF1, SRC, AFF2, GRIPAP1, KDM4B, KSR2, TRIM11, SLC12A5, FBXL16, MLLT3, EML1, PPFIA3, TMEM63B, ARK2C, CSRNP2, ARHGAP21, CYP46A1, MDGA1, DENND1A, ACTR3B, MBD5, JPH3, GSPT2, RNF40, AFF3, CACNA1I, QSER1, HIVEP3, CDKL5, ANKRD11, GRM7, CACNG8, ZMYND19, CAMK2A, CDC42BPA, HIVEP2, ATG4A, SCN8A, LRRC7, TEAD1, OCRL, ADCY9, GRIA2, ITPR1, SORT1, MRTFA, RUSC1, FCHO2, GRIA3, MAP2, NELL2, DGCR8, PPP1R9B, EPHA7, PKNOX1, STX1A, TRIM46, MAST1, PSD, MAST3, BCL11A, PRKAR2B, SYNPO, IQSEC2, SLC17A7, UBE2F, PKD1, ZNF483, RIPOR2, DIS3L2, RIMS1, PEX26, ISY1, RBM25, ZFHX2, ROCK2, ADGRB3, PACS1, CAMKV, DBN1, PLXNC1, SUGP1, GABRA1, LRP12, CELSR3, PIP5K1C, DCC, CDC40, PDS5B, FAM193B, NCKAP1, KCNQ5, DMXL2, GRIN2B, FAM171A1, MORC2, RTN4R, GREB1L, MINK1, RYR2, SLIT2, FOXP1, SAP130, SATB2, ATP2B3, HCFC2, SNAP25, AP2A2, KLC2, XKR6, SNPH, ZC3H13, GGT7, PCLO, CHD5, MARK4, MYH10, KCNH3, RAB3A, ANK3, ATP2C1, E2F5, TRIM9, MRTO4, RICTOR, MYH9, KLHL2, PDE4D, NTRK3, SLC4A8, CELF2, TESK1, COL5A2, PTK2B, GABRA5, FTSJ1, SYNGAP1, SIPA1L1, GDA, STXBP5, DIAPH1, LRRTM3, SYN1, SLITRK1, PANK4, SH3PXD2A, GIT2, CTPS1, ADGRB2, DLG4, JPH4, ATXN7, KALRN, NRIP1, CACNA2D1, COL4A1, INO80, LZTS3, CHRM3, PGAP2, STXBP5L, TTC7B, EPHA4, GRIA1, DNM1, NALF1, CRACDL, PRICKLE2, SIPA1L3, RLF, PITPNM3, RBBP5, CACNG3, BRSK2, DMD, ZMYM3, EXT1, NCAPG2, KDM4A, TAF7L, AKIRIN2, SMARCA1, WAPL, SYT7, ZC3H12B, FGD1, UBN1, RASGEF1A, PCDH19, INTS6, NRP1, PLCB1, FEZF2, DMTN, RTN4RL1, RBFOX2, NPAS2, PRKCB

Column: 41380_2022_1621_MOESM2_ESM.xlsx-S1-gene_sets-PIxGABA1
Caption: All **1**  Supplementary tables
Genes (337): AFF2, KCNH2, CHD5, RAB6B, AHR, CUX2, TMEM131L, CTPS1, PPP2R5B, SEPTIN6, RNF126, UNC79, PCLO, NEGR1, SETD1B, FAM135B, CACNA1A, KCNC1, MTSS1, CACNA1D, FAXC, AJAP1, PAK5, SLITRK3, PPFIA3, EBP, GAB2, SPIN1, CCNA2, KLHL29, KIF5A, GRIN1, GRID2, ZNF512B, RUSC1, MOSPD1, SLC32A1, SYT14, PDE4A, ELAVL2, BACH2, TTBK2, PPP2R5E, NNT, LRRTM3, LRRC8B, KDM5C, MDGA2, PODXL2, LRRC4C, PDHA1, BICRAL, BICDL1, NPAS1, GPRASP2, ADGRL2, NOL4, TENM3, SLC38A1, GPHN, TENM2, LIN52, GCNA, NRG2, ADGRB1, SATB1, GRIK3, EEF1A2, PYGO1, ELFN1, SULT4A1, CASKIN1, STX1B, STEEP1, ANKRD34A, PRMT8, ATP2A2, TSC1, B4GALT6, DPP10, CDKN2AIP, CNTNAP5, CACNA2D2, SMARCA2, GK, ZNF536, GRM5, LRP8, CHD6, DLX1, DSCAML1, CAMSAP3, HECW2, ATP1B1, CS, MAST1, SCN1A, SLC29A1, FGF9, TRERF1, SVOP, B4GALT5, NFASC, MBTPS2, SYP, GRIK2, NDFIP1, TXLNG, NRXN2, DAPK1, MAN1A2, NAA35, AMIGO1, STAT5B, PLAGL1, CPEB3, TIAM1, SCAMP1, ADCY2, TMEM108, PPP2R2D, DLGAP2, FBXO41, REV3L, SNX27, KMT2A, ADGRL3, FBXO42, EPHB2, ADCY1, PDZRN3, ERP44, EPB41L4B, AAK1, SEC24C, CACNA1B, EFNA5, NRXN3, PKNOX2, USP11, ERBB4, ATG16L1, HUNK, TCF4, CDK16, ITSN1, CAMTA1, GTF2IRD1, OSBPL6, RUNX1T1, STMN2, ELOVL6, SNAP91, PTPRS, RND3, PRPF40B, TOX3, GABRD, XKR4, GABBR2, GRIN2B, IL1RAPL1, DIS3L2, SLC41A2, VDAC3, DNM1, EED, PDE4D, RIMS2, SCN2A, MTMR4, TAF5, TNRC6A, RALGPS1, PCDH19, HDAC8, PHF20L1, ROBO2, PRR12, USP48, SLC12A5, UBE2O, L1CAM, FCHO1, CACNG3, CUX1, JARID2, TMEM178B, REXO1, CADM3, SRCIN1, SNPH, ASTN2, LRFN1, PITPNM3, DAAM1, TLE5, GRIA3, BRINP2, CLSTN3, VWC2, HIRA, FRMD5, HSF2, DNAJC11, GABRA1, ZFYVE9, CTDNEP1, ASXL3, PLXNA4, KCNK12, CHRM3, ZNF618, XKR6, SLC6A1, PDZD8, PLXNC1, CTIF, C6orf136, SPTB, JPH3, RFX1, FRMPD4, HPRT1, AGPAT1, MCF2, ATP2B3, SLC4A8, CACNG2, PAK3, DOCK3, KCNA2, NTN4, DCAF1, SMC2, NOS1, CSTF2, LIMK1, ANOS1, TAOK3, TMEM132D, ANKRD50, SOX6, EVL, ARX, HCN1, MAP2, PHF1, PTPRD, GTF3C1, LHX6, SPTAN1, BCL11A, SPTBN4, SLIT2, SLC35F1, SETBP1, ANK1, FBXO22, TFAP4, FGF17, MYT1L, NEXMIF, SLC5A3, ATP2B2, SH3PXD2A, STK40, RUSC2, CACNA1C, NHS, PPP2R5D, PIK3CD, MDH1, RUNX2, FZR1, MAP7D1, ASIC2, ATP6V1B2, RIPOR1, UNC5D, SH3KBP1, KLF12, PRKCE, KLC2, DLGAP1, COL12A1, NPTN, PDE10A, DENND5B, EMSY, HSPA12A, NXF1, TBCEL, HS6ST1, MAFB, OSBPL9, PCGF1, LONP1, IQSEC1, TENM1, MACROH2A2, RTN1, KCNMA1, RAB3A, XPOT, PPME1, PLS3, HDAC5, RBFOX2, ARHGDIG, ADCY5, RASA1, THAP12, UPF3B, ARMCX4, GID4, PTPRT, ABLIM1, COL4A1, HELLS, GIT2, NCOA2, PTPRM, TMEM132B, RFX7, ATRNL1, ATP1A3, NMNAT2, ABTB3, LRRC4, TSHZ3, CELF4, MYO16, CACNA1G, NKRF, KCNK3, THSD7A

Column: 41380_2022_1621_MOESM2_ESM.xlsx-S1-gene_sets-PIxGABA2
Caption: All **1**  Supplementary tables
Genes (409): HDAC9, ARNT2, CLCN4, EIF1AX, CIT, PGAP2, MARK4, MAFB, TTC28, PLXNA4, SALL1, CHD3, SNX27, HIRA, PRRC2B, CHM, FBXO41, REV3L, DLX1, WNK3, WWP1, CLCN3, BACH2, NRXN2, FAM169A, B4GALT6, PJA1, ATP2B2, SOBP, FGF17, CLSTN3, BICRAL, CALM3, CLSTN1, XKR4, FRMPD4, TUBB2A, NLGN2, KCNJ3, MEMO1, STXBP1, NYAP1, CELF4, MATR3, ELAVL4, HECTD2, SLC32A1, RAB6B, ANK1, TAOK2, TSHZ2, KCNK12, BCAR1, PORCN, CHRM1, ATP6V1B2, BCL11B, PHF2, LMTK2, CACNA1B, KLHL29, FGF9, CADM4, HCFC1, PLCL2, LRRC4, FBXO45, ZBTB4, PDE10A, PPP5C, DDA1, CCND2, LSM14B, FAM171A2, ABTB3, FBXO22, ZNF608, THRB, ZNF496, ZNF292, THSD7A, SNRK, TENT4B, NPAS2, DNMT1, GSPT2, ZNF182, KCND3, B4GALT5, ARHGDIG, HPRT1, CACNA1G, SPPL3, EFNA5, ATP2B3, GABRA1, ZYG11B, CAMTA1, ACVR1B, MAST1, MAN1A2, SS18L1, SYN1, GPRIN1, SEMA6D, SIPA1L2, CPEB3, SVOP, NTN4, CACNG8, SMARCA2, SCAI, KDM2B, VDAC3, SF3B3, RNF41, ASIC1, NFIB, BCOR, GNAL, UNC5D, NOS1, NPTN, KIF5A, HDGFL3, BRD3, GNAO1, PYGO1, DPYSL5, SAMD4A, EIF4E, SLC35F1, RXRA, RALGPS1, USP27X, TTYH3, ROBO2, RBFOX3, PITPNM3, GRID2, MCF2, TSPAN5, GREB1L, CSK, ARID1B, KCNQ5, TGFB2, NR2F1, CACNA2D1, ADCY5, RAB2A, GPM6A, USP11, SYT11, RUNX1T1, MAGEE1, TCF4, SEC24C, HLF, TOX3, GSK3B, CBX1, LMTK3, ASTN1, GPHN, PRPF19, SLITRK1, GABBR2, MAPK8IP1, LARP1, KCNC1, PPP2R5B, FBXL16, KBTBD6, NDFIP1, LGI1, TCF20, CHRM3, NTNG1, TMEM132D, TENM2, PDE4A, CADM3, TMEM108, PACSIN1, ADGRL2, SLC9A6, NR2F2, SLITRK3, RBM4, LHX6, ACHE, PODXL2, COL12A1, PCDH19, PLAGL1, NHS, REEP1, RPTOR, NRG2, PCSK2, LRFN1, PROX1, SETBP1, ATP1A3, AFF2, EPHB2, ATP11C, MBTPS2, GNL1, ATRN, SFRP1, CDC5L, GPRASP2, STRAP, PDZRN3, RANBP3, PHF1, UNC5A, BRINP2, ZBTB16, ZNF536, KCNH2, RNF214, SYT14, PITPNM2, KIT, ARK2C, MRAS, ACSL4, CACNG2, SUPT16H, KCNK3, HCN1, SULT4A1, ATP6AP1, YWHAG, CIC, MPP1, SLC5A3, SYP, LIN52, DSCAML1, CRMP1, PURG, AP1B1, SCN3A, LSAMP, IL1RAPL1, KIF3C, EPHB1, ATP1B1, LRRTM3, ZNF512B, RAB3A, PTPRM, ATP6V0A1, SLC38A1, PLRG1, SPCS2, DENND5B, CDH8, EEF1A2, ZNF618, CEP170B, ANKRD34A, HNRNPH2, TTBK1, PPP2R1A, KIF5C, KIF1A, SLC29A1, LRRC8B, ZMYND19, CDK5R1, SLC12A5, GRIN1, CHD5, GABRD, NCAM1, NRXN3, RAPGEF4, CELSR3, SNAP91, ANKRD50, PTPRT, RFX7, RIMS1, PRMT8, PAK5, DLGAP4, TENM3, FRY, GNAZ, GRID1, AMIGO1, PRPS1, AAK1, STK11, IGFBP5, SMC1A, ASIC2, NIPA2, GNAI1, RBFOX2, GRIN2B, PDE8B, HIVEP3, BEGAIN, PRKCE, CNTNAP5, SLC25A14, NMNAT2, DAB1, ST7, PCLO, TMEM201, ELAVL2, JPH3, SCN2A, EIF4A2, LMNB2, HIVEP1, VWC2, CUL1, SSBP2, G3BP2, GSE1, KCNA4, PMEPA1, ATG9A, RUSC1, PAK3, NRXN1, PCGF5, EBP, SETD1B, PLCB1, RTN1, TMEM178B, TMEM132B, TNPO2, RASGRF1, FGF14, PTPRD, RND3, HSP90AB1, ERBB4, FAXC, TRERF1, DNAJC6, PLS3, CACNA1C, RIPOR2, CYFIP2, NPAS1, XPOT, TLE5, MYT1L, SRC, RARB, EPB41L4B, NKRF, KCNJ4, NEXMIF, KCNB1, SCAMP1, YBX1, PCIF1, ADGRL1, AGPAT1, MYO16, ELFN1, MAPK8, RAI1, CACNA1D, GRIK2, DOCK3, L1CAM, CACNA2D2, SAE1, CNTFR, DLGAP3, CAMKV, NOL4, AMBRA1, GRIN2A, ARX, TRIM24, DLG3, RELN, RIMS2, SVEP1, PRR12, SLC6A1, MGAT5, MARCHF6, JAG2, KLHDC3, NFIX, PPME1, BICDL1, TRIM3, C6orf136, CAMSAP3, ELFN2, NFE2L1, MTSS1, LRFN3

Column: 41380_2022_1621_MOESM2_ESM.xlsx-S1-gene_sets-PIxexDG
Caption: All **1**  Supplementary tables
Genes (392): GSPT2, GLS, TSHZ2, CHRM1, JAKMIP1, TAF4, ZNF704, RPTOR, ELK1, AGAP3, NCOR2, SNAP91, TIAM1, GRM7, DLGAP3, GABRB3, SLC16A2, PROX1, FBXW11, SIPA1L3, DIAPH2, OLFM1, FIGN, MTMR12, ARHGAP6, GRIN2A, ZRSR2, BICDL1, PTK2B, STXBP1, CSTF2, LZTS3, KIRREL3, TMEM108, SMAD4, PCSK2, ZMIZ2, ARFGEF1, KCNJ3, TENT4B, TENM2, INPP4A, HDAC9, MRTO4, CNKSR2, MALT1, FBXO32, HNRNPLL, REXO1, CALM1, NBEA, DLG3, MTF2, BRPF1, CRMP1, PITPNM2, YWHAZ, LRRC7, PRKCG, FBXO41, CDH8, ANAPC1, KIF13A, DLGAP2, DBN1, CCNK, COP1, TAMALIN, SPTB, MLLT3, RTN4RL1, MCF2, EP400, PDE8B, PPP1R16B, NISCH, IQSEC2, NOL6, ERC2, SLC41A2, UNC13A, DCC, UCHL1, PCNX1, KCNA4, PARD6B, PURG, LAS1L, KCNJ4, RELCH, SYT7, RTN4R, CLASP1, CIC, AP2A2, DOT1L, ADCY9, KCNH3, UTP14A, FAM135B, NRP1, TRIM11, CACNA1D, FGF9, NEXMIF, PLK1, PIK3CB, FAT4, PLK2, PPM1E, ARK2C, MTMR1, IGSF1, GABRA5, GRIA2, ZBTB20, LIMCH1, SYNGAP1, PPP3CA, TRIM46, LRCH2, MAPK1, RBFOX3, NYAP1, NAA25, CSTF3, PJA1, HIVEP3, DGKI, ZMYM3, SOBP, DSP, DLG4, CACNG2, NAF1, ANKRD52, PSPC1, PTCHD1, DMXL2, OGT, FGD1, RYR2, ZBTB47, ABHD8, SART3, RNF8, TNPO1, FMNL1, MPPED2, PSD, DNM1, DMTN, SPHKAP, JPH4, PACSIN1, MAP3K4, PRICKLE1, EGR3, BCL11B, CARM1, STT3B, KCNK12, SLC9A6, CSMD1, CRACDL, RAP1GAP2, PLXNA1, ARHGEF9, CACNA1I, FNDC3A, SLITRK1, JAG1, ATP2B3, CELF5, INHBA, MICAL3, KIAA1549, BTG3, RASGEF1A, BCR, CBFA2T2, TRIM9, KCNMB4, CELSR3, BEGAIN, EIF3F, AUTS2, STRN4, UNC5A, AKAP11, PKD1, MYH9, KCND3, GNAL, RGS7BP, ACTR3B, GDI1, NEUROD2, FBXL16, DMD, PEX26, LARGE1, ROCK2, CAMKV, LMNB2, SYN1, DPF1, SPATS2, FHL1, E2F5, ADCY1, UBE4B, SIPA1L1, AGO1, TSHZ1, THOC1, USP49, XPR1, CORO1A, DAPK1, CELF4, WDR44, GTF3C2, RIF1, ZMYND8, CHD3, ATXN1L, HSPA12A, RIPOR1, MED13L, EPS15L1, CACNG3, GPRIN1, ARID1B, ANKRD11, SLITRK3, CAMSAP2, VPS26B, SLC6A6, ICE1, JPH3, BCL11A, ONECUT2, PCDH19, SCN8A, NPTN, CELF2, AGAP2, BSN, RBM10, ATP2B1, GRIK5, TAF7L, KLHL29, UPF1, SLC12A5, CNIH2, ZFHX2, KCNV1, YWHAG, OGA, SCN3A, ZFPM2, CACNG8, ELFN2, PPFIA2, PARD3, ARHGEF17, SPTBN4, CFLAR, GABRD, FRS2, SUGP2, EEF1A2, RAB11FIP4, LMTK3, RBFOX1, ARHGAP44, E2F3, CSNK1G1, STXBP5L, GRIK2, ATG4B, LEPR, MYCBP2, ACTN2, MAP2, CPSF6, TBR1, GALNT13, DAGLA, PRKCE, CIT, WASF1, SYP, RNF40, GRIN2B, XKR6, MBD1, HLF, MAP7D1, ABHD17C, NUMBL, SLC25A14, PLXNA4, CDK5R1, SCN2A, NELL2, CSRNP2, BRWD3, DAB1, TET3, SLC17A7, TTYH3, LEMD3, SPEG, ATG16L1, CELSR2, RAPH1, CAMK2A, ZNF326, GRIN1, ACAP2, GGT7, KSR2, MAST1, TANC2, TCFL5, PTK2, TTC7B, ARFGEF3, HOMER3, AHDC1, RASGEF1B, ACTN1, CACNA2D1, PPP1R13B, BRD1, PTPRK, CACNA1B, GABRA2, MRTFB, ANK3, CAMK1D, PRRC2B, FRMPD4, GRIA1, CDK17, SNPH, SBF1, CACNA1E, C2CD2L, EHD1, SLC8A2, ULK1, MINK1, AHR, CHD5, TCERG1, SAMTOR, FZR1, CYFIP2, ADGRB2, CAMSAP3, FAM193B, PCLO, SVOP, ANKS1B, PTPRS, ZBTB18, CDC40, MAST3, KALRN, GATAD2B, SYNPO, CCDC22, DGCR8, EPHA7, RPL4, KCTD16, AJAP1, RASGRP1, GPRASP2, KAT6B, REPS1, SMARCA1, KLHL2, NCDN, TTC28, SNAP25, RFX3, PCGF1

Column: 41380_2022_1621_MOESM2_ESM.xlsx-S1-gene_sets-PIxASC1
Caption: All **1**  Supplementary tables
Genes (293): CTDSP1, SUPT5H, ERBIN, PTPRZ1, TGFB2, ARRB1, TRPS1, SPAG9, DAGLA, ADCY2, PHF13, TNS3, REST, IKZF2, FRMD4A, ASAP2, NDST1, ANAPC2, MAPRE1, ZBTB37, SEMA3A, RASSF8, BRINP2, PCNX3, P4HA1, FADS2, PHF21A, MYO18A, PARP6, PSMC2, CSF1, PLXNB2, NFIA, PURG, KIF1B, DPYSL3, SLC1A3, WASF2, NFAT5, FIGN, TNFRSF1A, SOX5, SON, PHF8, DAAM2, FMN2, CPEB4, CPSF7, LHX2, MEIS2, WDFY3, MSI2, PATZ1, PDZRN3, PHACTR3, MTSS2, TIPARP, SPEG, SRGAP1, GABRA2, BMAL1, PRPF3, EHMT1, SMAD1, ANO8, TCF7L2, MAOA, NOTCH2, KMT5A, LRP1, SYCP2, SUPT6H, INTS3, ZSWIM6, LSAMP, POU3F2, ZNF644, ATXN7L1, ARHGAP5, PITPNC1, CAMK2G, NAV2, PDGFRB, MED12L, SPRY2, TUT4, NPAS3, MDGA1, EPHB1, SCRIB, COL4A5, NTRK3, MKLN1, CECR2, EIF2S3, XYLT2, ZFHX3, NHS, NUMA1, PRDM16, SAFB2, ZNF236, AHCYL1, HUWE1, MAPKAPK2, GRID1, TMEM39A, LRRC1, MAT2A, DST, EIF4G1, DGCR8, ABLIM1, TAF4, SEPTIN9, TRIM8, NR2F1, ZBTB20, PDGFC, TTYH1, WWC3, SLC4A4, UFD1, DDHD1, TLE1, NR6A1, ATF7, MTM1, SOX6, BMPR1A, RORB, BMPR1B, POU2F1, NTNG2, CEP350, CTDSPL2, RFX2, EIF2B4, HIF1A, FOXO1, ZRANB1, ZBTB43, PHLPP1, TTC28, DENND2B, PARD3, NTRK2, TET1, UBR4, KLF7, CDC14B, RAB30, SYNRG, CAPZA1, BAZ2B, GTF2IRD1, MEIS1, FERMT2, GABBR1, WIZ, DDX3X, ANTXR1, HAUS7, RFX4, DERL2, DEDD, SAP130, ZFHX4, RAB11FIP2, ZNRF3, TNIK, EFEMP1, CNTFR, FAM171A1, ABHD17C, APC2, DDX17, CHD2, KMT2C, MAML1, UBAP1, FGFR2, CPE, FNDC3B, FAT3, NOTCH1, PYGO1, ZNF462, CHD9, TRAF4, PAX6, ZIC2, KAT2B, UTY, MTMR3, SP1, RXRA, SPTBN1, ZIC1, PREX1, CASKIN2, PRKG1, ZBTB47, TUBB2B, PPFIA1, OFD1, DLG5, ANOS1, ADD3, EPS8, TSC22D2, ARHGEF6, KCNN3, PLPP3, HERPUD2, APC, ZC3H11A, AGO2, DCUN1D1, TSC22D4, KDM3A, SOX13, ITSN1, NUP188, FYN, REPS1, GNA12, PTCHD1, GNL3L, SFSWAP, USP3, DPP10, TRIB2, FJX1, CAD, CLUH, NFIB, ELOVL5, LRRC8A, ATN1, ARID2, AHCYL2, XPO1, GRAMD1B, GABRB1, ZNF280C, BCL6, FMNL2, FOXG1, SFMBT2, SUV39H1, ZNF516, CTNND2, LGI1, DCLK2, FHIP1B, OPHN1, UTP14A, NPAS2, STXBP5, HIVEP1, TSC2, PTCH1, NRF1, SMG7, ECE1, DAG1, DENND4A, ZC3H12C, ITPKB, NASP, HMBOX1, PMP22, MINK1, TBL1X, ARHGAP32, MBD3, BCR, SOX9, FBLN1, TEAD1, MACF1, MAML2, FRS2, DDX39B, ANGPT1, ZSWIM8, GEMIN8, CASKIN1, RGL1, EMX2, GLUL, SAMD4A

Column: 41380_2022_1621_MOESM2_ESM.xlsx-S1-gene_sets-PIxASC2
Caption: All **1**  Supplementary tables
Genes (271): SMG7, SWT1, APC, RFX2, IGSF1, SLC16A2, MKLN1, SAFB2, SF1, KAT2B, CACUL1, PPFIA1, ZFHX4, ITPKB, TNIK, NPAS3, FOXG1, NUP188, XPR1, NFIA, PHC1, AGPAT3, MED12, ANGPT1, HIF1A, ANOS1, SOX5, AHCYL2, RAB30, MAML2, GABRB1, LCOR, GRAMD4, PRDM16, MAPKAP1, SERPING1, NTNG2, HAPSTR1, ATG4A, MCMBP, TCF7L2, PPP2R2B, ELOVL5, UBR4, AIFM1, CECR2, HMBOX1, SOX13, EPHB1, FERMT2, ZNF770, SP1, SPRY2, SMC1A, ETV6, NTRK2, SLC38A1, CDK12, GABBR1, FBLN1, SARNP, ZIC2, OPHN1, DPYSL3, DPP10, ATP7A, PRKG1, TGFB2, AGO2, ZIC1, PITPNC1, CBX5, GABPA, LRRC8A, ATF7IP, NR4A2, IRF1, AHCYL1, ZNF516, ZBTB20, FOXO3, SEMA6A, SLC5A3, TSC22D2, HAUS7, PHACTR3, FLNA, FMNL2, TBL1X, PLPP3, RAB11FIP2, MAPRE1, ADCY2, ATF7, EIF4A3, ST3GAL2, DAG1, MTSS2, ITGB8, VCAN, TNFRSF1A, TOB1, MAPKAPK2, GEMIN8, DAPK1, GLUL, DCUN1D5, NOTCH2, MORC2, DCLK2, NDC1, ANO8, MEPCE, USP3, BRD2, ARAF, KCNN2, CSF1, FASN, ADD3, ECE1, SCRIB, MAT2A, ARHGAP5, YWHAE, FAT3, TRIB2, EMX2, ZNRF3, MDGA1, SCML1, MIER3, BMPR1A, ZNF407, ZRANB1, KMT2C, LSAMP, ANTXR1, ASIC1, SPTBN1, LHX2, ZBTB37, APC2, SLC6A8, CNTFR, RORB, SPAG9, FYN, IGFBP5, PTPRZ1, DST, GTPBP1, EIF2S3, DDX3X, BMPR1B, CHD4, TRIM8, SEMA3A, GTF2IRD1, PDGFRB, WDR45, ZNF629, RASSF8, FADS2, ARRB1, ATP13A3, BRINP1, FRS2, ZBTB47, SMAD1, TLE1, TLE3, DENND2B, NAV1, SAMD4A, LGI1, CTNND2, NR2F1, DDX39B, PYGO1, NAV2, NOTCH1, ASXL2, PPP1CC, RFX4, HOMER3, KANSL3, CDKN2AIP, COL4A5, XAB2, KCNN3, NUP58, HSPD1, FGFR2, ASAP2, TFE3, SLC4A4, PRPF3, FHIP1B, SRGAP1, NMT1, TNS3, MACF1, CPE, SPEG, TTC28, KDM3A, HSPA8, ZC3H12C, TRPS1, CASKIN2, EEF1A1, FAM171A1, LSM14B, SLC1A3, ARHGEF17, PHLPP1, DAAM2, PHF23, ABLIM1, FMN2, GABRA2, IKZF2, SRSF1, ANKHD1, CAMK2G, ERBIN, NASP, ZNF462, KLF7, PDGFC, DLG5, RXRA, SOX9, ARHGEF6, ZFP36L2, MSI2, TIPARP, ASTN2, FOXO1, SYCP2, MRAS, BCL6, DBF4, TSC22D4, TSHZ2, STK11, BHLHE40, SEPTIN9, SRSF3, SUV39H1, KIF1B, HIPK2, POU3F2, TUBB2B, EIF2B4, TTYH1, BAZ2B, UNK, DDHD1, FAM120C, PHF19, EFEMP1, ATN1, TRAF4, EMSY, PAX6, MAGT1, SMAD5, TET1, NHS

Column: 41380_2022_1621_MOESM2_ESM.xlsx-S1-gene_sets-PIxODC1
Caption: All **1**  Supplementary tables
Genes (341): KIF13A, GREB1L, MDM4, RPS6KA5, NIPBL, RBM22, DLC1, CLASP2, ATP7A, PROX1, APBB1, RFC1, REST, MEIS1, AGAP1, ELOVL6, FNTA, FAF1, ZNF536, TUBA1A, FMNL2, SQLE, NCAM1, ATF7IP, SENP1, SRP54, CTDSP1, DIP2C, RMC1, KDM5D, BIRC6, SOX10, NTNG2, CORO1C, NCBP3, CLCN4, ZEB2, ZC3H11A, WIPF1, CSF1, NDC1, SMC2, CNOT2, LRRC8D, PIM3, RAPGEF5, SCHIP1, ZNF146, CDC14B, SLC12A2, APPBP2, RAP1GDS1, CDC42BPA, UBR3, ARID2, IPO13, ZNF24, RBPJ, ACSL4, ERF, NASP, CDK17, PSEN1, EHMT1, TSC22D4, PPP1R16B, GAB2, NOL4L, AKAP6, SLC6A8, ELF2, ZBTB17, MAGT1, IVNS1ABP, FBXO32, IQGAP1, CHUK, RNF8, SIK3, INF2, ZBTB44, SLAIN1, STAG2, SLC38A2, OFD1, TULP4, CCNQ, KIF2A, PRRC2C, GNAO1, KCNMB4, CSE1L, UTY, MYO18A, MYRF, GALNT13, FAR1, DPYSL5, HHIP, SEMA4C, RAB14, AGO3, NDUFS7, ZNF704, SPAG9, SNX1, MAPK8IP1, CLDN11, BACH2, DDI2, ITPK1, PHF19, FOXO1, UBE2Z, TARDBP, COPB2, PSME4, AHR, SBF1, SESTD1, ST18, UBE4B, ZNF281, OTUD7A, ARHGAP23, ZNF608, ERBIN, NAV1, TIAL1, UVRAG, PMP22, PDZD8, KDM6A, ZNF638, ATG13, OMG, U2SURP, RAB30, DAZAP1, ARFGEF3, MAP3K7, EVI5L, RNF220, SAMD4B, SRCIN1, BCL2L1, PPP2R2B, CBLB, ARL8A, ZC3H12C, KMT2C, USP1, RALGAPA1, SORT1, ARHGEF2, SVEP1, ANK3, ZSWIM6, INTS15, PHLPP1, ADD1, ITPKB, HP1BP3, ZZZ3, ASB7, EMSY, DICER1, FNIP2, XPO6, PAK2, SLC71A1, PTP4A2, MEGF9, ELL2, PHACTR3, GLUL, SCD, SMAD5, CLCN3, HMBS, BAZ1A, WDR20, UBE2E2, TRAPPC10, FRMD5, DIP2B, DNAJC6, CALD1, CECR2, PTBP2, NFIX, USP47, ATP11C, IL1RAPL1, DOCK9, GRID1, BAZ2B, CBFB, SLTM, CNP, ZCCHC24, DNM2, CDK19, SHROOM4, NR2C2, ZNF644, PIAS4, FAM171A1, SGMS1, IKZF2, SF3B2, AP1G1, PTK2, ILKAP, PAN2, DYNC1LI2, FAM131B, NAA25, USP32, LRRC1, GTF3C2, TET1, IWS1, PACS2, DPYSL2, BPTF, SGTA, CPEB1, SFSWAP, CADM4, CYTH1, ACTN2, MYO9B, PIK3C2B, AGPS, POLA1, DHX37, PTPRD, PLP1, TPP2, CEP170, SALL1, RAI14, ABL1, SEMA4D, MOSPD2, SEPTIN7, COL4A5, OSBPL9, FNIP1, AMD1, DLG1, PREX1, ADCY5, SRRM1, RNF144A, GNAI1, SNX18, TRIM2, MAT2A, MAP4K5, PICALM, PHIP, TJP1, ZBTB37, FRYL, SLC44A1, ITGB8, GARRE1, SFRP1, ARIH2, ANKIB1, VEZF1, RASGEF1B, LRP2, LIMCH1, CTNNA1, PTPRK, ZFHX4, PWWP2A, RIF1, NUMA1, FBN1, CAPZA1, SMARCA5, PPP4R2, LPGAT1, CCDC88A, SWT1, NFASC, UHRF2, ARRB1, ATF7, MAP4K4, TLE4, HNRNPA2B1, ZKSCAN1, KAT2B, MSANTD2, NDST1, FGFR2, SEMA6D, ABCA2, GEMIN8, FAT4, STAT2, NCSTN, FCHO1, PPP2R2A, TCFL5, ARID5B, EPHB2, MAF1, ARHGAP21, LIN54, ITCH, DAAM2, SP4, KIRREL3, PGAP2, STK39, HIPK2, LCOR, SPRTN, CDK6, SH3KBP1, PAXBP1, G2E3, DSCAML1, SF1, COPA, YPEL2, ELOVL5, CHD7, DST, SARNP, ADAM10, SRPK2, RAD21, SEMA6A, RELA

Column: 41380_2022_1621_MOESM2_ESM.xlsx-S1-gene_sets-PIxOPC
Caption: All **1**  Supplementary tables
Genes (323): TRIO, FAM135A, ELOVL5, CACNA2D2, GTF2IRD1, PREX1, RXRA, ELFN2, ANKRD28, MDGA2, ASIC1, PTCH1, CDC14B, KCNQ2, LRRC4C, SPPL3, DUSP6, GSPT2, RBBP7, TOP1, ANKIB1, RASGEF1B, BCR, TMEM108, TSC22D4, RRM1, RAI14, KCNH2, LINGO1, VCAN, NTN4, MYO16, PSEN1, NRXN1, ZBTB10, ZFHX4, PDIA3, DCC, EPS8, FADS2, NRXN2, TRIM8, BTG3, GCN1, PRICKLE1, PARD3, CSNK1E, P4HA1, TOX3, ZNF362, INF2, PHC3, HNRNPA0, SLC6A1, DSCAM, PTPRD, GNA12, NLGN3, GPM6A, PDGFC, ARID2, SNAP23, CD81, ZCCHC14, NUP188, KDM2B, SETD5, TIPARP, DLGAP4, CNP, TRIM24, ITPK1, MAGED1, P4HB, GID8, ZNF462, MEMO1, PDZD2, CADM4, TRIB2, GRIA2, CBX4, RAB30, NCSTN, FGD1, MMP16, TMEM132D, INHBA, PORCN, SEC24B, ACHE, AMMECR1L, ATP6AP1, TET1, CBLB, IKZF2, GRM7, CUL4B, SND1, MED14, ASTN2, RSPRY1, SEC61A1, SPAG9, TMEM39A, CCNC, PYGO1, TMEM131, ATF7, BANP, BCL6, LRFN3, TOX, SGMS1, USP24, TNFSF13B, FYN, NOTCH2, USP10, COPS3, PTBP2, TLE4, GRM5, POU3F2, MTCL2, EPHB1, SOX10, PDGFRA, XYLT1, CPEB4, PTPRZ1, HECW1, SLC16A2, BRINP2, WNK3, FBXO22, BRPF3, CHD7, UBA1, GABBR1, YTHDF1, DCTN2, CNOT4, LPCAT3, NFIB, BCAR1, LRRTM3, GALNT13, SHROOM4, ILDR2, CASK, CASKIN2, ASTN1, SLC35F1, TUBB2B, SYT11, HDAC4, CTDNEP1, ZBTB33, HAUS7, NOTCH1, FBXW2, MKLN1, SEMA6A, LRRC8D, SP3, CDH2, ALYREF, CALCRL, MBTPS2, MBD6, MPPED2, TENM1, GANAB, RBM22, ADGRB1, SCN1A, VEZF1, GRID2, GABPA, CNTNAP5, CUL2, DLL1, KAT2B, ILF2, CYRIB, SOX6, KIF2A, MAML2, SNX1, WDR45, SMARCD1, SRSF1, MTSS1, WNT5A, ZEB1, EVI5L, REV3L, NR2C2, CLSTN1, POFUT1, TNS3, USP27X, COL11A1, CACNA1A, RELA, TESK1, ARAF, CLCN3, TMEM201, ZMIZ1, ZNF608, SOX4, ZNF711, SFRP1, KIF13A, XRCC5, DAG1, BRINP1, SLAIN1, ANKRD34A, RAI1, NLGN4X, SOX13, LHFPL3, NECTIN3, DAB1, ETV5, CBLL1, MIER3, PHACTR3, NTNG1, SRSF6, FNDC3A, RFX7, MEIS1, NRG2, TAF5L, SOX5, SMU1, SUCO, ZNF182, SAMD4A, IP6K2, NOS1, DERL2, MTSS2, SPRED1, ZSWIM6, MACROH2A2, UBXN7, AGAP1, ATAD2B, LRP1, HELZ, OPHN1, XKR4, ZNF827, SENP1, NR6A1, SEL1L, ZNF704, SRP54, MAP4K5, PPP1R8, NLGN2, SAMTOR, DSCAML1, FGFR1, MRGBP, ADGRL3, SPAST, SLITRK1, NAV1, SP1, MYT1, ITGB8, ZC3H7A, NCAM1, PTPN12, TRAM1, ETV1, SFPQ, GCNA, OMG, FIGN, COL6A1, SCN3A, HSD17B10, FAM120C, SMAD2, ATRNL1, ARCN1, GRIK3, PLPP3, MAP3K1, CSNK1A1, TAOK3, FGF14, NPAS3, ASIC2, RAB10, BEGAIN, CLPTM1, LRRN1, ZNF281, TOPORS, KCNK12, KLF12, CBFB, WIPF1, EZH2, CDH11, NOVA1, TRAF4, STAT1, ZCCHC24, SLITRK3, TMEM131L, PHLPP1, PKNOX2, THSD7A, GRID1

Column: 41380_2022_1621_MOESM2_ESM.xlsx-S1-gene_sets-PIxMG
Caption: All **1**  Supplementary tables
Genes (336): PAN2, NR2C2, KCMF1, MLXIP, CORO1A, NSD1, FUS, DNMT1, UBE2F, DCAF15, ZNF609, RB1, SKI, ATF7IP, NFATC3, PAPOLG, CHD7, RAPH1, PPIG, BOD1L1, PIAS3, FCHO2, RPL3, SIPA1L2, FOXP2, PREX1, MOSPD2, ZNF512, FRMD4A, ARHGEF6, ATAD5, ATP7A, ROCK1, PHF6, DDI2, TLN1, TAF3, AP1B1, P4HA1, PATZ1, GK, PHAF1, ARPC4, CFLAR, KMT2D, ZFHX3, NECTIN2, NRF1, PATL1, SH3KBP1, MAML1, USP3, RUNX2, RSRC2, LCOR, LRRC1, SNX2, DIP2B, GRB2, PBRM1, VMP1, CHAMP1, RAPGEF6, STAT6, STAT3, GRK2, FMNL1, TM9SF4, USP24, SPRED1, WDR43, SF3A3, AKAP13, AFTPH, CBFB, SCAF11, ZSWIM9, HIF1A, UVRAG, PPTC7, USF2, DIAPH2, NIPBL, SNAP23, IFNGR2, SPTY2D1, HP1BP3, SLC38A2, SNX18, POFUT1, PNRC1, ZNF711, RNF19B, ANOS1, WASF2, PLAG1, RNF2, PRP4K, HNRNPD, LCORL, BAZ1A, PABPC1, GAB2, RAP1B, CLCN5, TUT7, AEBP2, MSANTD2, TLE3, ETV5, SKP2, SOCS6, SWT1, RNF111, FCHO1, DENND4A, RAB35, ZBTB1, XPO6, ZNF592, PHF12, MALT1, PKN2, MED13L, MAP3K1, ITGB1, LIMK1, ATP11C, PRPF4, DENND4B, SKIL, PRKCD, RAPGEF1, EPS8, TNFSF13B, SNW1, SIN3A, ZRSR2, UGCG, RBPJ, NIPA2, LRCH1, SMAD5, DNM2, TSPAN14, PHF3, PHF8, UFD1, PIK3CD, TRAPPC10, CSK, USF3, REL, MSL3, TNRC18, POU2F2, RASGEF1B, ITCH, MAP3K8, ARHGAP4, KMT5A, MORC2, SEMA4C, PHF20, NAV3, ELL2, PABPC4, U2AF2, ACTR3, WNT5A, ZSWIM6, EPB41L2, BICRA, SFMBT2, SCAF4, MYO9B, DYRK2, SENP1, ZNF331, ZNFX1, ZCCHC8, POLA1, CECR2, G2E3, IRAK1, KANSL1, KDM3A, BRD7, SEPTIN6, PIAS1, GRID2, MAP3K3, HDAC9, NUP62, PHF13, C3, RPL7, AGO4, WIPF1, CHD1, CDYL, MAML2, S100PBP, HELZ, MAP2K7, CRTC2, KDM2A, PSMD6, MOB1A, YTHDC1, PLXND1, TRIM27, IL13RA1, TLN2, TXLNA, LASP1, PAK2, CTDSP1, CYFIP1, RPS6KA4, ZC3H7A, SLC1A3, ARID3A, RASSF8, SUV39H2, TNS3, MDM2, LNPEP, TOPBP1, ATXN7L3, SSH2, RNF214, RNF38, DKC1, ARHGAP6, USP8, ZNF407, WDR48, TFDP1, CEP170, BRPF1, DNAJC13, DDX21, SRGAP1, SRP54, FNBP4, AGO2, STK38L, ATG4A, SRGAP2, MDM4, BHLHE41, ADAM10, PICALM, USP12, TRA2B, IVNS1ABP, CYRIB, TIAL1, PLCL2, ATAD2B, TIAM1, MAPRE1, HNRNPH1, KLF6, USP32, FNTA, IL6ST, MED12L, ABCB7, SETX, RAPGEF2, ARPC2, AQR, STK40, BMAL1, MEIS1, MAP4K4, USP15, BICD2, IKBKB, MBTD1, RCC2, TNFRSF1A, SALL1, C6orf62, REST, MARF1, MEF2A, PPM1E, DCAF1, PTPRC, FOXN3, MGAT1, HNRNPH3, SEMA4D, PAN3, ARF4, SLTM, RPL17, KAT7, MAFB, HOMER3, DHX9, ETV6, TAB2, SCAF8, CREB1, ZNF618, ALG13, FOXJ2, RPS6KA3, UPF2, JMJD6, HERPUD1, NUFIP2, PPRC1, ZFP36L2, ZFC3H1, CTDSPL2, MCL1, EXOC8, KBTBD2, PLK1, GSE1, PLXNB2, USP9X, EMD, PCGF3, CTNND1, USP37, HELLS, HNRNPR, STAG1, VASP, UBE2E2

Column: 41380_2022_1621_MOESM2_ESM.xlsx-S1-gene_sets-PIxNSC
Caption: All **1**  Supplementary tables
Genes (250): RPS6KA5, COL6A1, SLC20A2, PLXNB2, SYAP1, BCL2L1, RASSF8, MCL1, ZNF280C, STAT1, PARD6B, FOXP2, TENM4, ARIH1, ZFHX2, TBL1X, SPOP, LYPLA2, NPAS3, PARD3, NTRK2, SLC44A1, HMGB2, KLF6, TP53BP1, PRMT5, MACROH2A2, TCF7L2, ASTN2, ZBTB21, AZIN1, PHF13, ZIC2, TGFB2, BAZ1A, FLNA, SALL1, ZBTB33, SP4, INTS6L, ETF1, PFDN6, RFX3, HSPA9, ABL1, RANBP10, SIK1, ANTXR1, SSRP1, RIPOR2, SLC1A3, ZNF629, FBLN1, MTA1, STRBP, EFNB2, CNOT1, SPRY2, PTPRC, FBXO32, RAI14, WWC3, SCN1A, ARHGAP6, SERPING1, RASGEF1B, POU3F2, PTPRF, FGFR1, KDM3A, IWS1, MAGED1, MEIS2, SRSF3, EGR3, DDB1, SSBP3, YIPF5, CD81, SPRTN, SOX6, RPGR, LMNA, ZNF687, ANGPT1, SP3, CAPRIN1, MEGF9, NAMPT, CBX5, GOLGA2, STAT3, DPYSL3, PSAP, ITPKB, TRPS1, GEMIN8, NFIA, BRD3, RBM41, ARHGAP4, RFX2, KCNN3, CTNNA1, EFEMP1, IKBKB, HNRNPUL1, FHL1, NACC1, MTM1, CCAR2, HS6ST1, GCLM, PIM2, RUVBL1, BMPR1B, RBM15, POLD3, ERF, PAX6, MTF1, MTSS2, HCFC1, HNRNPF, ZFP36L2, HSPD1, GATAD2A, ARHGAP5, NR2F1, PTK7, ZFHX4, GTPBP1, PLEKHA5, WDR1, PHC1, PTBP1, SOX4, KDM6B, NAV2, RSPRY1, NR4A3, NABP2, PGD, PPP1CB, RAPGEF1, MAOB, PRPS1, IRAK1, SETBP1, AMBRA1, DYRK1B, ARX, EEF1A1, SVEP1, PRKG1, PPARGC1A, AGPAT3, OGDH, NR4A2, TEAD1, ZNF24, MSI2, RFX4, PCGF5, PAIP1, AHCTF1, COL4A5, CDH11, MAPKAPK2, SPATA2, ZFAND3, HNRNPA0, WDR13, HSD17B10, IGFBP5, IGF1R, PUF60, TIPARP, MAZ, TLN2, ATXN1, DLL1, ALKBH5, NFIX, RUVBL2, EMD, CDH2, BMPR1A, ITGB8, VPS35, TLE3, GRAMD4, PNRC1, TUBA1A, DEDD, HIPK1, COPZ1, E2F5, SQLE, GID8, ACTN4, PATZ1, ZNF331, CACUL1, TUBB2B, UBAP1, NR2F2, SOX9, TOB1, FBN1, PTCH1, RAB8A, TRIM11, FNDC3B, PPP5C, GK, ACTB, GON4L, NTN4, EXOC5, MEPCE, PRKAR1A, PCIF1, TBCEL, VEZF1, PRCC, BCL6, NAF1, REST, WWTR1, SMAD1, FOSB, DENND2B, ZNF800, CSF1, STK38L, BHLHE41, FAM120C, DAG1, PPM1G, AEBP2, CTNND1, SEMA3A, RHEB, DMD, PPP4R3A, SRF, GPKOW, SSBP2, KCNH2
